Paper: PMC4091782
Gene lists read by software from the paper's tables and supplementary files (Rummagene). Names were converted to human gene symbols, whatever the organism studied; row order is not kept.

Column: pgen.1004475.s021.xlsx-S_Table_11-Gene_Symbol
Caption: cohort as well as TP53 and in total encompassing 106.3 kB of target region (**Table S11**)  Primers used for targeted sequencing approach.(XLSX)  Click here for additional data file
Genes (69): NCKAP5, FAM81A, RREB1, C20orf173, KRABD5, MYH1, BEX5, SBSPON, ATXN10, IYD, SRGAP2, SH3BP5L, PLPP2, KCNH7, PIN4, ABCC9, ARHGEF28, ADGRG4, LPAR2, WSCD1, DGKB, ZMYM3, KIAA1217, MXRA5, STOM, RNF224, ZNF182, TREX1, PCDHB14, RP1, SULT1E1, STAG2, HYAL4, CILP2, CRTAP, RRAGD, MRS2, CD93, TSC1, SIGLEC8, GTF2E2, MEOX2, ODAPH, TP53, CCDC93, AKAP6, DCAF5, NTAN1, PDX1, NPY, NUP210, COL22A1, ADAMTS20, PGAP1, ANKRD42, DKK1, POU4F3, LRRC4C, CDKN2A, GRIN2C, DAZL, SLC12A2, NIP7, BMPR1B, C7orf33, PGK2, IFFO2, DNAJB14, TM7SF2

Column: pgen.1004475.s013.xlsx-S_Table_3-Symbol
Caption: were no recurrent somatic small variants at the gene level within the 6 samples (**Table S3**)  Confirmed somatic mutations in whole genome sequencing cohort.(XLSX)  Click here for additional data file
Genes (30): NUP210, SRGAP2, HYAL4, RP1, C11orf16, ZNF182, TSC1, KIAA1217, ARHGEF28, SYNE1, KRT16, SULT1E1, KCNH7, ODAPH, ADAMTS20, GRIN2C, SBSPON, NCKAP5, FAM81A, NTAN1, ADGRG4, LRRC4C, PGAP1, ZMYM3, STAG2, MXRA5, PGK2, CILP2, RREB1, FLI1
